Paper: PMC12052888
Source: Rummagene, which extracts columns of genes from supplementary tables. Genes are given as human symbols even where the study used another organism, and not in the table's order.

Column: fmed-12-1523211.nxml-Table_2-Gene_symbol
Genes (41): ACOT7 ACTN4 AP2A1 ARF3 ARR3 ATP6V1B2 CDC37 CRYAA CRYAB CRYBA1 CRYBA2 CRYBB2 CRYBB3 FGG FMOD GPX3 GSN GSTM3 GULP1 H3C10 H4C9 HINT1 KCTD12 LUM MYOM1 OGN OPN1MW PCBP2 PEBP1 PGD PGK1 PSAT1 RDH10 RPL10A RPL11 RPS5 SEPTIN11 SEPTIN2 SEPTIN7 SPTBN1 VCL

Column: Data_Sheet_1.docx-0-Gene_name
Genes (24): ADH7 AGL ANXA6 APOA4 ARCN1 CAP1 COCH COPG1 DCD DDX3X F13A1 FLNC HSPB1 IPO5 KERA MYOC PGM2 PGM3 PGM5 PPP1CB PTPA RPN1 SND1 SNX2
